Paper: PMC8650429
Source: Rummagene, which extracts columns of genes from supplementary tables. Genes are given as human symbols even where the study used another organism, and not in the table's order.

Column: 13578_2021_710_MOESM1_ESM.docx-0-antibody
Caption: response of peroxisomes to starvation, mice were fasted for different time intervals (0, 6, **1**)  Additional file 1: Fig. S1. Catalase expression was specifically increased during sustained fasting. Fig. S2. The expression of catalase was successfully depleted in mice. Fig. S3. Sustained fasting decreased the level of free fatty acid in serum of catalase KO mice. Fig. S4. Catalase deficiency during sustained fasting did not induce inflammatory response, and lipodystrophy in adipocytes. Fig. S5. Catalase deficiency during sustained fasting did not show any morphological change in BAT. Fig S6. Catalase activity was significantly increased during sustained fasting with no change in other antioxidant enzyme. Fig. S7. Lipolysis by isoproterenol increased the peroxisomal enzyme in primary BAT of catalase KO mice. Table S1. List of antibodies used in this study. Table S2. List of primer sequence used for Q-PCR
Genes (14): PLIN1, CAT, ACOX1, UCP1, FAF2, SOD1, PNPLA2, DBP, ABCD3, CD36, SOD2, LIPE, ANGPTL3, ANGPTL4

Column: 13578_2021_710_MOESM1_ESM.docx-1-Gene
Genes (9): PEX5, CD36, ABCD3, FAS, GSTA1, UCP1, DBP, BCL2A1, LPL
